Gene lists read by software from the paper's tables and supplementary files (Rummagene). Names were converted to human gene symbols, whatever the organism studied; row order is not kept.

Genes (14): CARD11 DOCK8 PGM3 WAS DSG1 FOXP3 ZNF341 STAT5B SPINK5 STAT3 IL6ST JAK1 CDSN SLC27A4
Column: nihms-1786591.nxml--Gene_Protein

Paper: PMC8934597
